Source: Rummagene, which extracts columns of genes from supplementary tables. Genes are given as human symbols even where the study used another organism, and not in the table's order.

Genes (6): BAG6, C6orf47, CLIC1, GPANK1, MSH5, PRB3
Column: jced-16-e714.nxml-Table_2-Microhardness; jced-16-e714.nxml-Table_5-Group

Genes (5): BAG6, C6orf47, CLIC1, GPANK1, MSH5
Column: jced-16-e714.nxml-Table_3-Microhardness; jced-16-e714.nxml-Table_4-Microhardness

Paper: PMC11310978
